Paper: PMC11985695
Source: Rummagene, which extracts columns of genes from supplementary tables. Genes are given as human symbols even where the study used another organism, and not in the table's order.

Column: PATH-266-81-s002.xlsx-Table_S4-Unnamed_1
Genes (7): EBF1, SPI1, IRF4, RUNX1, PAX5, TCF3, POU2AF1

Column: PATH-266-81-s002.xlsx-Table_S8-Unnamed_3
Genes (447): FBXL14, VOPP1, SBNO2, ADAM28, AHRR, ZNF518A, CNN2, ITPR1, SLC2A1, LY75, SELENOH, CHCHD6, BTBD19, RBM38, FCMR, KREMEN1, PCMT1, CHST12, PLAAT2, LAT, RUNX1, ARHGAP25, CACNA1C, SH3TC1, RUNX3, TRIM38, TESPA1, MYH9, STIM1, BTBD2, DOCK4, GPR68, LMO2, MAD1L1, AZIN1, PLEKHM2, TLR5, KLF6, RAD51B, CXXC5, PLD4, HELZ2, PEX7, GGA1, SMG6, AUNIP, S1PR4, PXMP4, SPATA13, RPS6KA1, ARHGAP18, TCTA, PIK3R3, PTPRE, ICAM3, ARHGAP26, LPCAT1, R3HCC1L, PICALM, ICAM4, TLR1, ZNF101, PLCG2, CD40, ANKRD33B, IFFO2, LMTK2, CCR1, MGAT1, MAP3K6, GPR132, ADPRHL1, FYN, GM2A, JARID2, CLMB, ZBTB17, TUT1, TBC1D2B, EVL, WASHC4, LONP2, HIVEP2, PPAN, USP10, TLNRD1, BEST1, RNF166, CARD8, APOBEC3B, GOLGA3, RPP21, CD300A, SH3BP2, TMEM243, LYL1, SELPLG, TCF7, PIK3R2, HNF1B, PARP15, ATP6V1G1, APOBR, UBAC2, TBC1D10C, ATXN1, HIC2, B2M, CYLD, GIMAP8, LRRC32, MAP1LC3B2, WDFY4, GRK6, RHOH, MAST3, TRAM2, SIRPB1, MLX, BATF, SEPTIN9, PTPRCAP, ZNF212, RHBDF2, ELL, NRROS, MFSD12, CCND1, PPP1R16B, TRABD, VNN2, IFFO1, FAM91A1, ANTXR2, DENND6B, PEX14, WDR81, IKBKB, PRDM2, HIVEP3, TRAF3IP3, RHOF, CMIP, PDCD6, LGMN, SYN2, USP18, DEF6, GRK5, SEC14L1, MCTP1, CYBC1, DENND1C, SHISAL2A, LSP1, PSMG3, TMED1, GBP4, CFDP1, UST, FRMD8, PNPLA7, MOB3A, SLC12A8, KIAA1191, CNP, PRICKLE1, IGDCC4, FAM78A, FMNL1, UBC, LGALS14, NRXN3, FGR, MYO1G, SLC35E4, ZNF586, SKI, MYO1D, WIPI2, H2BC12, CORO1C, LCK, IFIT3, ATG5, ABCB1, PIGL, LAPTM5, TSPOAP1, ITPKB, RGS19, ZNF445, DOK3, ECE1, IL4I1, DENND3, CARD11, ARL6IP5, NIPAL1, ENC1, DGKD, ABHD12B, DAPP1, KIF1B, APC, CTSZ, HCLS1, ICAM2, DBNDD1, FSTL3, DTNBP1, EPSTI1, SPN, BACH2, KBTBD6, ACBD3, ADGRG5, SLC15A3, B4GALT3, PDLIM2, DCTN4, GYPC, OSM, JAK3, AEBP2, KLHL6, SPATC1, CACNA2D4, RELT, NKG7, IL16, QTGAL, TRIM26, FOXN3, PRKRIP1, ATF7IP, AFF3, PAPLN, HLA-DPA1, RAP1GAP2, TRPV2, PAX5, ANKLE2, ARID3A, LIMK1, BIN2, FARS2, ADORA2A, XXYLT1, IGFLR1, ZNF365, FCHSD2, ATAT1, ZC3H12D, SLC17A9, POU2AF1, FAM8A1, CD82, NFKBIE, TP73, S100B, FTL, ABLIM1, TMEM273, INPP5D, CIITA, CUL9, NBEAL2, C16orf54, LDLRAP1, CD37, H3C8, RFTN1, ARMH1, TNNI2, PC, NCR2, KSR1, POU2F2, SLC19A2, RGS10, TGIF2, TSPAN18, SRGN, CCDC88B, CDH1, ACAP1, ALOX5AP, E2F7, SYTL3, DNAH17, PRDM1, RTRAF, ANKRD13D, TYROBP, RCAN3, UBA7, TNFRSF10B, SP1, PTPN6, TMEM131L, ARHGAP45, CCR7, LTA, IRF4, FNBP1, NFE2L3, PARVG, ARHGAP30, BICRA, ZNF608, HNRNPF, CABLES1, TREML2, PLEC, NEK6, PTPN22, LGALS2, TENT4B, F11R, KCTD5, DUSP10, STAT6, IRF5, SH3GL1, SIPA1, RCSD1, TAPBPL, STK24, MIDEAS, CIROZ, ASAH2B, NLRP7, CHST11, ACSS1, LCP1, NCOR2, SORBS1, IRAG2, JAML, CASP8, SRRM3, HSH2D, WDR6, SUSD6, ABCD4, CA5A, CD74, ITGB2, ILDR1, SPECC1L, ABCG1, PRKCE, TIPE1, KDM4B, NINJ2, CBFA2T3, HOXC4, NT5C3A, COMMD4, SUCLG2, CYTIP, INPP5B, SNX20, EFNB2, CORO1A, PEX10, F2RL3, SNX19, KIF5B, XYLT1, ITGA4, MCEMP1, TDP1, RASSF2, APOL1, MAML2, SUCLG1, CLSTN1, CSF1R, GEMIN5, FLI1, OAS2, PPCDC, ARID1A, MAP3K5, PPM1L, PAOX, GFOD1, SLC1A5, HVCN1, SLC38A12, LGALS9, RGCC, UVRAG, POLQ, CD22, HAVCR2, OGFOD3, PPFIBP2, CFLAR, CLNK, AKAP13, NEDD9, CCL3, PHACTR1, ZNF3, NFKB2, PTPN7, CCDC146, HLA-DMB, FGD2, FERMT3, PEAK3, RAB27A, PIK3AP1, CD48, NCF4, SH2D3A, ERC2, DLGAP3, ZNF791, SH2D3C, ADAM12, DNM1, RILP, FAM107B, DUSP4, PIK3CG, RBM47, PNPLA1, SORL1, ZCCHC14, HSD3B7, SLC38A10, RGS12, DOCK2, NIBAN3, PACC1, NCOA7, TGFBR2, ITPR2, PARP10, RFFL, SH2D7, RAC2, TMEM140

Column: PATH-266-81-s002.xlsx-Table_S9-Table_S9_Non-overlapping_genes_of_DNA_methylation_data_annotation_with_RNA-sequencing_alignment_and_the_corrected_and_excluded_genes
Genes (20): APOBR, MIDEAS, NRROS, ATAT1, MOB3A, PLEC, IGFLR1, XXYLT1, TMEM243, OGFOD3, MFSD12, RAD51B, SPECC1L, TESPA1, HELZ2, NT5C3A, RGCC, DENND6B, AUNIP, R3HCC1L

Column: PATH-266-81-s002.xlsx-Table_S9-Unnamed_1
Genes (23): APOBR, PLEC, TMEM243, CDHR3, RGCC, MFSD12, SMAD6, ATAT1, MIDEAS, SPECC1L, NRROS, AUNIP, MOB3A, R3HCC1L, TESPA1, IGFLR1, MZB1, NT5C3A, OGFOD3, DENND6B, HELZ2, RAD51B, XXYLT1

Column: PATH-266-81-s002.xlsx-Table_S10-Table_S10_DNA_methylation_and_RNA_expression_level_of_458_overlapping_genes
Genes (446): LONP2, LYL1, SLC35E4, DGKD, AHRR, MAD1L1, PDLIM2, HSH2D, SUSD6, DUSP10, NKG7, CARD11, CABLES1, TCF7, UBAC2, FAM91A1, H3C8, ITGA4, UBC, LCK, HIVEP3, EVL, DNM1, MLX, SEPTIN9, PLAAT2, SYTL3, KCTD5, POU2F2, MYH9, LIMK1, UBA7, ITPR2, RPP21, ADGRG5, PPM1L, MAP1LC3B2, CNN2, CACNA2D4, LGALS9, MGAT1, FBXL14, KLHL6, PIK3R3, TBC1D2B, TRIM38, ABCB1, CORO1A, PIK3R2, TCTA, PPFIBP2, CSF1R, WIPI2, TIPE1, MCTP1, NFE2L3, IGDCC4, TRABD, BATF, FTL, SYN2, IRF4, LSP1, IGFLR1, WDR81, SH2D3C, XXYLT1, GYPC, INPP5B, NCF4, AEBP2, SLC12A8, TAPBPL, TLR5, CXXC5, PRICKLE1, DENND6B, SLC19A2, ALOX5AP, ATAT1, TUT1, ARHGAP26, MCEMP1, SPECC1L, ICAM4, KSR1, TREML2, CCDC146, ECE1, IL16, PICALM, TP73, PPP1R16B, TMEM131L, IL4I1, PRDM1, LMO2, PIGL, DENND1C, C16orf54, TYROBP, PARP10, MAST3, KBTBD6, KIAA1191, MOB3A, TRIM26, CD300A, JAK3, GBP4, GGA1, ACSS1, TMEM140, SBNO2, IKBKB, SEC14L1, TRAM2, CACNA1C, DOCK4, APOL1, CHCHD6, ABCD4, PNPLA7, ZNF445, KDM4B, DLGAP3, TGFBR2, SNX19, RGS19, RNF166, LDLRAP1, KLF6, NRXN3, FGR, CHST12, ZBTB17, KREMEN1, CCR7, ATF7IP, HNF1B, FLI1, IFIT3, CORO1C, ANKRD13D, POU2AF1, RAD51B, PXMP4, CLMB, PSMG3, CNP, FYN, MAP3K6, OAS2, CD22, TESPA1, RPS6KA1, CARD8, ADPRHL1, RELT, AKAP13, DEF6, S100B, SRRM3, CD74, RBM47, NINJ2, RAB27A, TRPV2, FERMT3, ENC1, FAM78A, SORL1, CDHR3, ICAM3, GFOD1, PLEC, NIBAN3, B4GALT3, SMG6, ZCCHC14, OGFOD3, TNNI2, PPCDC, SH2D7, FAM8A1, CYTIP, F11R, CIROZ, RCAN3, LPCAT1, ICAM2, ADAM12, PAOX, RBM38, PIK3AP1, RFFL, PEAK3, NCR2, APC, ARHGAP25, AUNIP, PTPN6, CTSZ, VOPP1, PLEKHM2, FRMD8, ACBD3, ARHGAP30, ATXN1, HVCN1, LRRC32, CLNK, CYLD, OSM, TMEM243, CBFA2T3, MIDEAS, HIC2, ARMH1, SUCLG2, AFF3, LGALS14, ABLIM1, SH3TC1, PRDM2, NFKBIE, ITPR1, RFTN1, R3HCC1L, LCP1, VNN2, UST, HOXC4, CA5A, GIMAP8, ZNF791, DOCK2, ARID1A, LAPTM5, SMAD6, CD37, SLC2A1, PLCG2, HELZ2, ZNF365, AZIN1, ACAP1, ITPKB, NCOA7, NLRP7, RHBDF2, SKI, NT5C3A, NRROS, RILP, CHST11, SELPLG, BACH2, TDP1, DAPP1, WASHC4, TNFRSF10B, LGMN, PAPLN, BTBD2, HCLS1, SORBS1, HLA-DPA1, NEK6, RGS12, BEST1, LAT, LTA, SLC38A12, IFFO1, ZNF212, ZNF608, APOBR, SLC17A9, DENND3, PTPN7, BTBD19, PEX10, MAML2, TENT4B, TLR1, ILDR1, NBEAL2, ABHD12B, GM2A, GRK5, JARID2, SLC1A5, MFSD12, ADORA2A, POLQ, ARHGAP18, PTPRCAP, HIVEP2, TRAF3IP3, NIPAL1, CLSTN1, CCL3, KIF1B, STK24, TSPAN18, SNX20, COMMD4, SLC38A10, DBNDD1, SPATA13, FSTL3, ZNF101, UVRAG, ZNF3, PLD4, CMIP, FGD2, CDH1, ARL6IP5, CD82, PACC1, CFDP1, SH3GL1, USP18, DCTN4, HSD3B7, IRAG2, SLC15A3, RGCC, XYLT1, NFKB2, ADAM28, TMED1, ARHGAP45, APOBEC3B, GPR68, QTGAL, RTRAF, RUNX3, CIITA, STIM1, HLA-DMB, E2F7, FMNL1, SIPA1, EPSTI1, NEDD9, SRGN, LGALS2, FNBP1, CYBC1, USP10, HAVCR2, PRKCE, FCMR, ELL, ASAH2B, IRF5, RHOH, PTPRE, TLNRD1, SPATC1, SH2D3A, ERC2, IFFO2, S1PR4, LY75, DUSP4, SHISAL2A, HNRNPF, GPR132, PNPLA1, BICRA, LMTK2, PPAN, ZC3H12D, RASSF2, FCHSD2, PRKRIP1, ANKLE2, RCSD1, GOLGA3, PARVG, TGIF2, F2RL3, FAM107B, B2M, CD40, DNAH17, PDCD6, ATP6V1G1, STAT6, ABCG1, SIRPB1, ANTXR2, SPN, RUNX1, FARS2, BIN2, TMEM273, RGS10, H2BC12, FOXN3, ARID3A, CD48, CCND1, NCOR2, PC, CCDC88B, DOK3, RAP1GAP2, ANKRD33B, ZNF586, MAP3K5, CASP8, JAML, SH3BP2, WDFY4, RAC2, MYO1D, SP1, SELENOH, GEMIN5, CCR1, PHACTR1, EFNB2, PTPN22, ZNF518A, SUCLG1, PEX7, DTNBP1, GRK6, ATG5, PARP15, INPP5D, CFLAR, ITGB2, WDR6, PEX14, TBC1D10C, PIK3CG, KIF5B, RHOF, PCMT1, MYO1G

Column: PATH-266-81-s002.xlsx-Table_S10-Unnamed_3
Genes (447): ABHD12B, ANKLE2, PRICKLE1, SORL1, KREMEN1, IRAG2, PAPLN, ITPR1, PDCD6, PTPRE, GYPC, SLC2A1, EPSTI1, TNFRSF10B, ABCD4, FSTL3, BIN2, APOL1, CXXC5, LDLRAP1, RFFL, RILP, GBP4, TMEM243, IFFO1, QTGAL, APC, TLR1, HNF1B, CHCHD6, PIK3CG, PEAK3, TUT1, CSF1R, MZB1, LSP1, HLA-DPA1, CD82, RPP21, RHOH, CYLD, ZNF3, CCND1, E2F7, SELENOH, RPS6KA1, PPP1R16B, STK24, OSM, ANKRD13D, CFLAR, RCAN3, KLF6, SYN2, JAK3, AFF3, CCL3, NCOA7, DGKD, ICAM4, MAP1LC3B2, SPN, FAM78A, CCDC88B, KBTBD6, DOK3, CCR1, PRDM2, FARS2, HIC2, CACNA2D4, ATG5, CIITA, ZNF445, NCR2, ARID1A, DUSP10, UBA7, UST, TDP1, HSH2D, DAPP1, JARID2, SMG6, NFE2L3, CA5A, CYTIP, PTPN7, IL4I1, ZNF212, IRF4, NIBAN3, DLGAP3, ADGRG5, SELPLG, TYROBP, XYLT1, ACSS1, WDR6, LGALS9, NRROS, CNP, SNX20, TENT4B, CACNA1C, ZC3H12D, ATP6V1G1, TSPAN18, DBNDD1, MAP3K5, BTBD19, PLD4, FRMD8, TGIF2, CDH1, OGFOD3, FLI1, CLMB, CBFA2T3, PARP15, RTRAF, PAOX, LYL1, PNPLA1, AEBP2, PLEC, PICALM, ZNF518A, SLC1A5, SBNO2, ECE1, PARP10, CORO1C, PEX14, LONP2, DENND1C, FNBP1, CARD11, DENND3, RASSF2, PPAN, TAPBPL, LMTK2, ASAH2B, IFFO2, TMED1, ERC2, LRRC32, CLSTN1, JAML, DUSP4, H2BC12, TNNI2, SHISAL2A, KDM4B, RBM47, H3C8, ADORA2A, SEC14L1, PACC1, BATF, VNN2, KSR1, POU2AF1, PHACTR1, OAS2, PSMG3, TIPE1, LMO2, MYO1D, FBXL14, NBEAL2, NFKBIE, RGCC, TRABD, HIVEP2, TBC1D2B, HVCN1, ILDR1, FTL, PXMP4, C16orf54, NKG7, SIRPB1, WDFY4, CDHR3, HIVEP3, AUNIP, RHBDF2, PLAAT2, PARVG, MYH9, FGR, CHST12, KIF5B, ATXN1, ACBD3, PCMT1, FAM91A1, HAVCR2, CNN2, GM2A, ACAP1, PNPLA7, SH2D7, ZNF101, MCTP1, ARHGAP18, CLNK, IKBKB, TBC1D10C, WASHC4, CASP8, GEMIN5, SRRM3, B2M, SPATC1, TRAF3IP3, FGD2, MLX, ALOX5AP, RAC2, MOB3A, NIPAL1, ARHGAP45, CABLES1, GRK6, ARID3A, CD37, SIPA1, F2RL3, XXYLT1, CIROZ, KIF1B, VOPP1, SLC38A10, TRPV2, B4GALT3, MAST3, SH2D3C, POU2F2, RGS19, NT5C3A, PPFIBP2, PLEKHM2, TP73, GPR68, IL16, WDR81, PEX10, LCP1, TRIM26, RUNX3, F11R, TRIM38, LCK, TRAM2, SEPTIN9, ITPR2, CD48, SP1, DOCK4, USP10, RUNX1, BTBD2, SLC15A3, BEST1, BICRA, DNAH17, FMNL1, NFKB2, STAT6, LPCAT1, ZNF586, STIM1, R3HCC1L, SH3TC1, GGA1, CFDP1, AHRR, PRKRIP1, ABCB1, HCLS1, FYN, DEF6, CD74, NCOR2, EFNB2, RHOF, SLC38A12, FCHSD2, PRDM1, DCTN4, RFTN1, ANKRD33B, AZIN1, SPATA13, GFOD1, DENND6B, FAM8A1, APOBR, TMEM131L, TESPA1, SRGN, GIMAP8, NEK6, GOLGA3, IGDCC4, COMMD4, LY75, PIGL, LAT, SH2D3A, CARD8, INPP5B, PLCG2, SUSD6, SYTL3, RGS12, PIK3AP1, DTNBP1, ITPKB, RGS10, ATAT1, APOBEC3B, MAD1L1, ITGA4, TCF7, HLA-DMB, MYO1G, CHST11, RBM38, GRK5, SUCLG1, HOXC4, CTSZ, LTA, RELT, PPM1L, MFSD12, CORO1A, TGFBR2, ITGB2, DNM1, TMEM273, TREML2, ABLIM1, HELZ2, CD22, S100B, MAP3K6, SORBS1, KIAA1191, ZCCHC14, ELL, LGMN, ZBTB17, MGAT1, ZNF365, CCDC146, ANTXR2, ABCG1, ZNF608, RAB27A, BACH2, SH3BP2, NRXN3, LGALS14, SLC19A2, HNRNPF, ARL6IP5, ADAM28, FERMT3, ARHGAP30, ATF7IP, IRF5, CYBC1, ENC1, HSD3B7, CMIP, AKAP13, PDLIM2, PC, INPP5D, NCF4, POLQ, SLC12A8, SKI, UBAC2, NINJ2, ARHGAP25, RAD51B, PTPRCAP, MIDEAS, PTPN22, ICAM3, FAM107B, RAP1GAP2, MAML2, PEX7, WIPI2, MCEMP1, LIMK1, EVL, ADAM12, PTPN6, KLHL6, ADPRHL1, ZNF791, SMAD6, UBC, ARMH1, SUCLG2, ARHGAP26, CD300A, NEDD9, LAPTM5, PIK3R2, TLNRD1, LGALS2, PIK3R3, UVRAG, IFIT3, TLR5, SPECC1L, SNX19, NLRP7, SLC35E4, DOCK2, CD40, FOXN3, PPCDC, RCSD1, SLC17A9, TMEM140, ICAM2, GPR132, SH3GL1, USP18, FCMR, S1PR4, IGFLR1, RNF166, KCTD5, PRKCE, TCTA, CCR7

Column: PATH-266-81-s002.xlsx-Table_S11-Unnamed_1
Genes (267): NFKBIE, CCL3, LSP1, IGDCC4, ANKRD13D, CHST12, EFNB2, ERC2, IFIT3, HVCN1, ZC3H12D, CHCHD6, MYO1G, RBM38, ARHGAP30, AFF3, POU2F2, TCF7, RNF166, HSH2D, IL4I1, FRMD8, CCR1, JAML, PPP1R16B, SH2D7, NIBAN3, TRPV2, GFOD1, ZBTB17, DENND1C, TNFRSF10B, XYLT1, SH3TC1, ZNF791, IL16, PPFIBP2, BATF, PIK3R3, CLMB, APOBR, HIVEP2, TRAM2, EPSTI1, STAT6, BTBD19, PLAAT2, CDHR3, ELL, TMEM243, HOXC4, CSF1R, TLR1, CD82, NFE2L3, AUNIP, ENC1, ARMH1, PRICKLE1, POU2AF1, ADORA2A, ALOX5AP, TGIF2, ABLIM1, ACAP1, MAML2, LRRC32, PTPN22, LYL1, WDFY4, POLQ, PRKRIP1, TBC1D10C, RUNX1, UBA7, LIMK1, ADAM12, PTPN7, APOBEC3B, SPN, SPATC1, ARHGAP25, HCLS1, DEF6, RBM47, GPR68, MAST3, TAPBPL, CDH1, CD22, IRAG2, F2RL3, SPATA13, DLGAP3, RHOF, CHST11, MCEMP1, CASP8, RAP1GAP2, DUSP10, NRROS, CCND1, TESPA1, MIDEAS, RFFL, LTA, CABLES1, BIN2, LGALS9, DBNDD1, CD48, ZNF101, VNN2, CARD11, PTPRCAP, CIITA, ICAM3, PARP15, SLC15A3, CACNA1C, SH2D3C, AEBP2, PIK3AP1, DOCK2, ANTXR2, PARP10, CD40, ADAM28, KLHL6, DUSP4, CARD8, PRDM2, PACC1, DOK3, SELPLG, BEST1, SLC12A8, ADGRG5, CD37, TSPAN18, SLC38A12, CYTIP, BACH2, PLD4, SHISAL2A, C16orf54, ACSS1, NCF4, RFTN1, SUCLG2, RGCC, PEX10, CA5A, APOL1, ABCB1, RUNX3, NINJ2, LY75, RASSF2, CLNK, DENND6B, FGD2, PNPLA1, SMAD6, PPAN, OSM, ABHD12B, TLNRD1, LGALS2, SIRPB1, CCDC88B, PRKCE, IGFLR1, FLI1, FAM78A, OAS2, LMO2, AHRR, PEAK3, CACNA2D4, NIPAL1, IFFO2, HNF1B, ANKRD33B, ICAM2, RCSD1, IFFO1, WDR81, SORBS1, CCR7, JAK3, FARS2, PAOX, GRK5, PRDM1, CD300A, ITPR2, UST, S1PR4, PC, ABCG1, SH2D3A, IRF5, KREMEN1, RELT, RGS19, ARID3A, NCR2, ATXN1, ITPR1, PNPLA7, HAVCR2, ZNF365, PLCG2, ZNF608, RCAN3, S100B, HIVEP3, TREML2, ITPKB, SH3BP2, ICAM4, ZNF586, ARHGAP26, TRIM26, KLF6, ZNF212, PAPLN, SLC35E4, DAPP1, NFKB2, TNNI2, FGR, PTPRE, PIK3CG, DOCK4, MCTP1, GBP4, SIPA1, FCMR, CXXC5, PARVG, LCK, GIMAP8, TRAF3IP3, GPR132, UVRAG, NLRP7, SYTL3, MAP3K6, TMEM273, CIROZ, ILDR1, PPCDC, STIM1, SLC17A9, LAT, SNX20, NEDD9, DTNBP1, RGS12, XXYLT1, TMEM140, MAP1LC3B2, RAD51B, TRIM38, RHOH

Column: PATH-266-81-s002.xlsx-Table_S11-Unnamed_2
Genes (95): FCHSD2, KSR1, CMIP, SRRM3, FOXN3, TRABD, PIK3R3, SLC1A5, MFSD12, TRIM26, MYH9, SBNO2, TCTA, XXYLT1, F11R, NEK6, SYN2, MYO1D, DGKD, CABLES1, KIF5B, ZNF3, H2BC12, DNM1, RBM38, ACBD3, CBFA2T3, DTNBP1, HNRNPF, RGS10, DBNDD1, ZCCHC14, MGAT1, ARID1A, NT5C3A, FRMD8, STIM1, ANKRD13D, LPCAT1, DLGAP3, STK24, TP73, GOLGA3, CFDP1, ATF7IP, LMO2, RAB27A, ZBTB17, PCMT1, SEC14L1, PICALM, KDM4B, ARL6IP5, FYN, MAD1L1, LDLRAP1, MIDEAS, RELT, PLEKHM2, TIPE1, AZIN1, OGFOD3, VOPP1, UBAC2, CCDC88B, PPAN, ARHGAP18, B2M, PHACTR1, NCOA7, ECE1, RPS6KA1, PRKRIP1, GRK6, KIAA1191, NBEAL2, COMMD4, EVL, KCTD5, LSP1, GGA1, SUCLG1, RTRAF, CLSTN1, SH3GL1, PIK3R2, WIPI2, SLC2A1, NRXN3, PC, CYBC1, SUSD6, NCOR2, USP10, JARID2

Column: PATH-266-81-s002.xlsx-Table_S11-Unnamed_3
Genes (294): HSH2D, CARD11, SKI, NEDD9, HIVEP2, CA5A, TMEM140, HLA-DPA1, CD22, CASP8, CARD8, NLRP7, BEST1, TRAM2, LGMN, DENND3, INPP5D, ABHD12B, CD300A, ANTXR2, RBM47, TAPBPL, HVCN1, PRDM2, DOCK4, LGALS2, ZNF212, ERC2, CFLAR, ENC1, ALOX5AP, ZNF608, PEX10, TMEM243, CD48, HNF1B, TMEM131L, TCF7, LMTK2, ZNF101, ITGB2, MAP3K5, SPN, LAPTM5, XYLT1, PAOX, BIN2, CDH1, SRGN, POU2AF1, PIK3CG, PLAAT2, UBA7, ATXN1, LCK, CD40, CIITA, AKAP13, FMNL1, SLC15A3, ARHGAP26, LAT, PAPLN, GIMAP8, MAP3K6, PTPN6, ICAM4, BATF, HIVEP3, ZC3H12D, CACNA1C, CCR1, IRAG2, POLQ, ITGA4, FLI1, PPCDC, KLF6, RUNX1, AHRR, CHCHD6, SORBS1, CDHR3, SMAD6, SNX20, ACAP1, ITPR2, SUCLG2, SPATA13, CSF1R, RCAN3, ELL, KREMEN1, RASSF2, ABCG1, ARMH1, FGR, HCLS1, PTPRE, EPSTI1, PLEC, SH3BP2, ILDR1, RNF166, CCR7, SIRPB1, CACNA2D4, NIPAL1, ZNF586, ADAM28, MAST3, NCR2, SHISAL2A, IGFLR1, DAPP1, TMEM273, LY75, TLR1, H3C8, C16orf54, PPM1L, LGALS9, ACSS1, SH3TC1, GRK5, GPR132, RAP1GAP2, FAM107B, PRICKLE1, NFE2L3, GPR68, RHOF, PPP1R16B, PIGL, LIMK1, WDFY4, PACC1, SPATC1, TREML2, WDR81, MCTP1, ITPKB, NKG7, FARS2, INPP5B, CD37, S1PR4, APOBR, NIBAN3, LYL1, ABLIM1, ADAM12, TBC1D2B, ADORA2A, ICAM3, DOCK2, SIPA1, PEAK3, JAK3, GYPC, PARVG, ABCB1, UST, LRRC32, ARHGAP25, CIROZ, CYTIP, SLC17A9, PTPN22, BACH2, CXXC5, TNNI2, NCF4, IGDCC4, HOXC4, SYTL3, ARHGAP45, RGCC, HLA-DMB, PPFIBP2, GBP4, IFFO1, ARID3A, AEBP2, DENND6B, CD82, APOL1, LTA, NRROS, PLCG2, AUNIP, SELPLG, KBTBD6, PTPRCAP, CTSZ, GM2A, MYO1G, MAP1LC3B2, NFKB2, FAM78A, MAML2, HELZ2, SLC35E4, CHST11, CORO1A, POU2F2, GFOD1, ITPR1, RGS12, TRAF3IP3, RGS19, IFFO2, STAT6, MOB3A, TRPV2, IKBKB, CLNK, RAC2, ADGRG5, OSM, ZNF445, AFF3, JAML, RHOH, BTBD19, S100B, EFNB2, FCMR, IRF5, LCP1, CHST12, TBC1D10C, CCND1, SMG6, FGD2, ICAM2, DUSP10, F2RL3, ZNF365, CCL3, DUSP4, PNPLA1, APOBEC3B, ANKRD33B, DOK3, PDLIM2, PARP15, FNBP1, RFTN1, RCSD1, SLC12A8, IL4I1, ARHGAP30, UVRAG, DENND1C, SLC38A12, ZNF791, PTPN7, OAS2, CD74, TNFRSF10B, TESPA1, VNN2, SORL1, MCEMP1, SH2D7, TSPAN18, PNPLA7, RUNX3, NFKBIE, IL16, NINJ2, RFFL, FERMT3, HAVCR2, TGIF2, TRIM38, IFIT3, CNN2, PIK3AP1, SH2D3C, PARP10, KLHL6, PRDM1, WASHC4, TYROBP, RAD51B, TLNRD1, SH2D3A, PRKCE, PLD4, DEF6, TGFBR2, CLMB

Column: PATH-266-81-s002.xlsx-Table_S11-Unnamed_4
Genes (28): PSMG3, LONP2, FAM91A1, TDP1, ANKLE2, ZNF518A, B4GALT3, CYLD, MLX, PDCD6, SNX19, APC, FTL, CNP, ATP6V1G1, WDR6, BTBD2, UBC, CORO1C, DCTN4, SELENOH, FAM8A1, ABCD4, SLC38A10, KIF1B, E2F7, SP1, GEMIN5

Column: PATH-266-81-s002.xlsx-Table_S11-Unnamed_5
Genes (28): FBXL14, R3HCC1L, QTGAL, RHBDF2, ATAT1, LGALS14, TMED1, SPECC1L, PEX7, DNAH17, FSTL3, TLR5, TUT1, IRF4, RPP21, ASAH2B, HSD3B7, HIC2, BICRA, PXMP4, SLC19A2, ATG5, TENT4B, RILP, USP18, CCDC146, ADPRHL1, PEX14

Column: PATH-266-81-s002.xlsx-Table_S11-Unnamed_6
Genes (27): WDR6, TDP1, KIF1B, TUT1, BTBD2, B4GALT3, ANKLE2, SP1, TMED1, ATP6V1G1, FAM8A1, CNP, SNX19, ABCD4, PSMG3, DCTN4, E2F7, LONP2, PDCD6, MLX, SELENOH, UBC, CORO1C, SLC38A10, FTL, PXMP4, RPP21

Column: PATH-266-81-s002.xlsx-Table_S11-Unnamed_7
Genes (29): ASAH2B, R3HCC1L, QTGAL, ADPRHL1, TENT4B, SPECC1L, DNAH17, PEX7, HIC2, USP18, FAM91A1, ZNF518A, PEX14, BICRA, CCDC146, RHBDF2, FBXL14, TLR5, SLC19A2, ATAT1, ATG5, IRF4, RILP, FSTL3, CYLD, APC, LGALS14, HSD3B7, GEMIN5
